Source: Rummagene, which extracts columns of genes from supplementary tables. Genes are given as human symbols even where the study used another organism, and not in the table's order.

Genes (13): AQP3, CCL2, CISD2, ERAS, MGMT, MTDH, PARK7, PLK1, PROM1, RAB5A, TRIM14, TSPAN9, WASF3
Column: fcell-08-621428.nxml--Protein
Caption: this section, we provide a summary of the regulation of autophagy by various proteins (**Table 1**)  Key regulatory proteins in autophagy-mediated chemoresistance of gastric cancerWASF3PLK1AQP3DJ-1TSPAN9CD133TRIM14MTDHERASCCL2RAB5AMGMTCISD2

Paper: PMC7744622
